Gene lists read by software from the paper's tables and supplementary files (Rummagene). Names were converted to human gene symbols, whatever the organism studied; row order is not kept.

Genes (5): DSC3 GRK5 MED12L MMP9 RGS12
Column: 12885_2021_Article_8389.nxml--Gene_names
Caption: PFI in both training (FDR < 0.05) and validation sets (P-value < 0.05), including cg103998**2**  The hazard ratios and P-values for the associations between DNA methylation of seven key CpG loci and four clinical prognostic endpoints of GC patients in TCGAFDREPHA4, PAX3MED12LRGS12FAM190B, GRID1DSC3GRK5MMP9

Paper: PMC8152126
